Paper: PMC4717447
Gene lists read by software from the paper's tables and supplementary files (Rummagene). Names were converted to human gene symbols, whatever the organism studied; row order is not kept.

Column: jnnp-2015-311233.nxml--Channel
Caption: variety of epilepsy types ranging from severe infantile encephalopathies to relatively benign focal seizures (**table 1**)  Epilepsy syndromes caused by inherited mutations in ion channel genesSodiumSCN1BSCN2ASCN3ASCN8APotassiumKCNQ3KCNMA1KCNA1KCNA2KCNJIIKCNT1CalciumCACNA1AAcetylcholine receptor (AChR)GABAGABRB2GABRB3GABRDGABRG2
Genes (14): KCNQ3, GABRB3, KCNT1, KCNA1, GABRG2, GABRD, KCNA2, CACNA1A, KCNMA1, SCN1B, SCN2A, SCN8A, SCN3A, GABRB2
